Source: Rummagene, which extracts columns of genes from supplementary tables. Genes are given as human symbols even where the study used another organism, and not in the table's order.

Genes (38): ACLY, BCL9L, CCT3, CMAS, CPSF3, CSNK2A1, CUX1, FKBP5, GABPA, H2AC21, H3-3A, HCFC1, HNRNPLL, HNRNPM, L3MBTL2, MATR3, NACC2, NCOR1, NELFE, NFIL3, NNMT, NOSIP, NR3C1, PPM1G, PRDX5, RALY, RBMX, RNF2, RPL11, SAFB, SAFB2, SATB2, SSB, SUN2, TLE4, TOP1, TRIM28, ZFHX3
Column: mmc1.pdf-0-Protein_names

Genes (40): AHCY, BMS1, BRD2, CLIC4, CSE1L, DDX24, GMPS, HNRNPUL1, HSP90AA1, HSPA1B, HTATSF1, MORF4L1, MORF4L2, MT1X, PCYT1A, PRPF19, PRPF31, PUF60, REXO2, RTF1, SFPQ, SKP1, SMC3, SPAG7, STAG1, STAT3, STIP1, SUPT16H, SUPT5H, TCEAL4, TPR, TRIM24, UBA1, USP7, VCL, WIZ, YWHAB, ZC3H4, ZEB2, ZNF148
Column: mmc1.pdf-1-Protein_names

Genes (40): ANP32B, CAND1, CEBPD, CHLSN, CNN3, CSTF3, DHX15, EBF1, EFTUD2, FOXK1, GTF3C2, H2AZ1, HDGFL3, HMGB2, HNRNPU, HSP90AA1, KDM1A, KHDRBS1, MACROH2A1, MED23, OTUB1, PGK1, PPP1CC, PPP1R8, RAD50, RAN, RBM27, RBM4B, RNH1, RPS3A, S100A11, SF3A3, SMNDC1, SMU1, SNRNP40, SRSF9, TCEAL3, TCF7L2, TERF2IP, TXNL1
Column: mmc1.pdf-2-Protein_names

Genes (39): ARID1A, CAND1, CBX5, CCAR1, CDC37, CGGBP1, CHD4, DDX17, DDX39B, DHX9, DSTN, EIF3A, FUBP1, GOLGA4, GSN, H3C1, HNRNPA0, HNRNPA2B1, HP1BP3, ING5, MRE11, MT1X, NBN, NFIC, NME2, PCBP2, PCNP, PITX2, PRKDC, RYBP, SIN3B, TCERG1, TEAD3, TRIM33, XRCC5, YLPM1, YWHAZ, ZC3H14, ZMYM2
Column: mmc1.pdf-3-Protein_names

Genes (38): ACTG1, CFDP1, DDB1, FKBP4, GATAD2B, GLYR1, H3C1, HDAC1, HMG20B, HMGA1, HNRNPUL2, HSPA8, LASP1, LMNB2, MAX, MTA1, NSUN2, PAPSS2, PARP1, PRPF40A, RB1, RPRD1B, RTCB, RXRA, S100A13, SART3, SLTM, SMC1A, SUMO2, TCF20, THUMPD1, THYN1, TOP2A, TPI1, USP48, VCP, XPOT, XRCC6
Column: mmc1.pdf-4-Protein_names

Genes (40): ARID5B, ARPC1B, ATRX, BRD4, CBFB, CEBPB, CHD3, DDX1, DDX42, DEK, FLNA, FUS, H2AC14, HNRNPA1, HNRNPC, HNRNPH1, HSP90AB1, ILF2, LMNA, MORC2, MORF4L1, NCOA3, NCOR2, PDS5A, PHIP, PPIA, PPP2R1A, PRMT1, RBM39, RECQL, SAFB, SERPINH1, SNAP91, SNX3, SUDS3, SUPT6H, TCEAL3, TOR1AIP1, TSEN34, UBLCP1
Column: mmc1.pdf-5-Protein_names

Genes (39): BCLAF1, CCNK, CDC5L, CDC73, CMPK1, CTBP1, CTNNBL1, GTF2I, HMGB3, HNRNPK, HNRNPR, HSP90AB1, KPNA6, LMNB1, MIDEAS, MSN, MYH9, NANS, NUP50, PHPT1, PSME3, RBM25, RPL4, RTRAF, SF1, SH3BGRL, SNRPB2, SNRPD2, TAF15, TAGLN, TBL1XR1, TKT, TP53BP1, TPM4, UBE2L3, UBTF, USP5, WAPL, XRN2
Column: mmc1.pdf-6-Protein_names

Genes (40): ANP32E, ARID1B, BRD3, CBX1, CDKN2AIP, CFL1, CTR9, DDX56, DPF2, DPYSL3, EIF4A1, FAM50A, FOXK1, FOXK2, H1-4, HNRNPA3, ILKAP, MACROH2A2, NACC1, NONO, NOP58, NUCKS1, NUMA1, PBRM1, PDS5B, POLR2A, PPIA, RBPJ, RNF20, RUVBL2, SAE1, SF3A1, SMARCA4, SNRNP200, SRP14, SRRT, STAG2, TLE3, TLE4, VIM
Column: mmc1.pdf-7-Protein_names

Genes (40): AHCTF1, ALKBH5, ANXA2, CAPG, COTL1, CSRP1, CUL4B, DNAJC8, EMD, ERGIC3, GSN, H1-5, HDLBP, HSP90AA1, HSPA5, IRF2BP2, KHSRP, MAGOH, MBD2, NIFK, NOP56, PFN1, PTBP1, RAD50, RBMX, RCC2, RPL3, RPL7, RPS9, STAG2, SYNCRIP, TCEA1, TSLIG3B, UBE2I, WDR1, YWHAQ, ZBTB38, ZFHX4, ZMYM4, ZNF512
Column: mmc1.pdf-8-Protein_names

Genes (39): ADNP, ANP32A, ANXA11, ANXA5, ATF7, BRMS1L, CDK2AP1, CHD4, EIF4A3, ELAVL1, GAPDH, GTF2F2, H1-10, HNRNPF, HNRNPH2, HNRNPL, HSP90AB1, ILF3, KHSRP, MORC3, NAMPT, NCBP1, NIPBL, NOP58, PAF1, POLR2B, RPA1, SARNP, SF3B2, SMARCA2, SMARCAD1, SMARCD2, SSRP1, STOM, TARDBP, TERF2, TUBA1A, UBA2, ZMYND11
Column: mmc1.pdf-9-Protein_names

Genes (40): ANXA6, APEX1, API5, ARHGDIA, BANF1, BAZ1B, CBX3, CCAR2, CFDP1, CTBP2, CTCF, DPYSL2, ESD, EWSR1, FN1, GBE1, HNRNPA1, HNRNPL, HNRNPR, MCM10, MLH1, MSH6, MYL6, NUCLEOLIN, PABPN1, PDCD5, POGZ, PUS7, RNF40, RPS13, RSF1, RTF2, SF3B1, SMARCA5, SMARCD2, SP100, TMPO, U2AF2, YWHAG, ZNF800
Column: mmc1.pdf-10-Protein_names

Genes (40): ACTA1, ALDOA, ANXA2, ASH2L, BRD3, CREBBP, EEF2, FTH1, GATAD2A, H3-4, HDAC2, HDGFL3, HSPA4, ILF3, LDHA, LGALS1, MGA, NCOR1, NELFB, PCYT1A, PGK1, PPP1R10, RANBP2, RPL32, RUVBL1, SBDS, SIN3A, SMARCA5, SMARCC1, SNRPC, SRSF3, SUB1, SUMO3, TBL1XR1, TEAD1, TLN1, TOMM5, TPM1, ZFX, ZNF638
Column: mmc1.pdf-11-Protein_names

Genes (39): AHNAK, ANXA1, COL6A3, CRYAB, DIS3, EDF1, EHMT1, EMSY, ENO1, EP300, GTF3C3, HDGF, HMG20A, HNRNPD, HNRNPDL, IFI16, JUN, PAPSS1, PRMT1, PSIP1, RAD21, RBMX, RNMT, S100A10, SLFN5, SMARCA1, SMARCA2, SRSF1, SRSF4, SRSF5, SUGT1, SUMO2, TALDO1, THRAP3, TUBA1A, UCHL1, XPC, XPO1, ZBTB11
Column: mmc1.pdf-12-Protein_names

Genes (39): BTK, CHD1, CLIC1, CREB1, DDX5, EP300, GSR, H2BC14, H2BC21, HDGFL2, HMGA2, HMGB1, HSPA1B, HSPA8, LMNB2, NPM1, NR2C2, PFN1, PHF2, PRPF6, RBBP7, RBMX, RFC3, RPL17-C18orf32, RPS6, S100A6, SAP18, SCAF11, SMARCC2, STAT1, TOP2B, TRPS1, TUBA1A, UBA52, USP39, YY1, ZMYND8, ZNF512B, ZRANB2
Column: mmc1.pdf-13-Protein_names

Genes (39): ACTG1, CHD4, FASN, FEN1, FOXP1, H1-4, H2BC14, HNRNPC, HNRNPH1, IWS1, LTA4H, LUC7L2, LUC7L3, MAP4, MTA2, MYH9, MYOF, NAPA, NFIX, NOVA2, OGT, PEBP1, PHF14, PML, PRDX1, PRPF8, PTMA, RCOR3, RPA2, RPL7A, RPS4X, SAMHD1, SERBP1, SF3B6, SH3BGRL3, SMARCE1, SMCHD1, YBX1, ZNF281
Column: mmc1.pdf-14-Protein_names

Genes (38): ACACA, ACTG1, ACTN1, ACTN4, AKR1B1, BPTF, BRPF1, CALD1, CEBPG, DPYSL2, FOSL2, H1-0, H2BC14, H4C1, HSPA8, KDM3B, KMT2A, MECP2, MSH2, NPLOC4, NSD2, PABPC1, PGD, PIN1, PKM, PLAA, PLXNA2, PTMS, RAI1, RBBP4, RO60, RPL19, RPL29, RPL5, SMARCB1, SPIN2B, TUBB8, ZNF292
Column: mmc1.pdf-15-Protein_names

Genes (36): ACTN4, ADAR, BCCIP, CALR, CALU, CBR1, CCDC12, CKAP4, CNN3, CORO1C, CRIP2, DPYSL2, FUS, FUT8, HMGN1, HSP90AB1, IRF2BPL, MAP1B, MSN, PABPC1, PLEC, PPIL3, RANBP2, RBBP4, RPL13, RPL6, RPS11, RPS8, SLC39A7, SP100, TUBA1A, TUBB, TUBB3, YWHAE, ZBTB4, ZNF532
Column: mmc1.pdf-16-Protein_names

Genes (17): BLM, DPYSL2, DSC1, DSP, FAM120A, JUND, LIMA1, MAP1LC3A, MNAT1, NAB2, NCOA5, RACK1, RNPS1, RPRD1B, SND1, TUBB, TXN
Column: mmc1.pdf-17-Protein_names

Genes (33): BCLAF1, CDC5L, CEBPB, CMAS, CSE1L, CUX1, DDX1, FLNA, GMPS, GTF2I, HNRNPA2B1, HNRNPC, HNRNPM, HP1BP3, HSPA8, LMNB1, LMNB2, NSUN2, PDS5A, PHIP, PPARG, PRKDC, RTF1, SMC1A, SMC3, SUPT16H, SUPT5H, SUPT6H, TKT, UBTF, YLPM1, ZFHX3, ZNF148
Column: mmc1.pdf-18-Gene

Paper: PMC12743419
